Source: Rummagene, which extracts columns of genes from supplementary tables. Genes are given as human symbols even where the study used another organism, and not in the table's order.

Genes (168): IL15RA LRRC8A RNF19B GCA NCOA7 MXD1 GRIN2D TRIM31 RPS4Y1 IL32 HERC6 SLC39A6 PSCA SAMD9 HSH2D SLFN5 POMT1 SDCBP2 FAM3C TMEM140 LARGE2 DHRS3 MYO18A MAPK15 CALML3 IRF7 USP31 FOXA1 CEACAM1 SERPINB13 CHRNB1 CYB5R1 IL4R RNF223 ARSI CMPK2 ZSCAN16 KLK8 EGR1 IGFBP6 B4GALT5 PLCG2 TGM1 MELTF RAP2B DUOXA1 RAET1G COX6B2 FBLN1 CA9 NRIP1 OR2A7 DBNDD1 MAOA CTSH RNF225 LAMC2 DPP7 ADAM8 CYP4F11 B3GNT5 CD14 CPT1C ITGB6 LIPH TACSTD2 CDH3 ITGA5 GRB7 KRT6B CTSV PRSS8 COXFA4L3 OAS3 KLK7 SGSH CXCL11 SERPINA5 TFCP2L1 KRTCAP3 CXCL16 AIM2 DYRK1B RNF213 DDX3Y FAM131A ALDH1A3 DISP3 S100P PLSCR1 LRG1 PARP9 KLK10 THEMIS2 ISG20 KLK5 MUC20 TAP1 N4BP1 SDC4 HES2 TDRD7 TMC7 ESPN S100A14 PPL PLAUR NET1 CLDN4 NFKBIZ CD74 CA2 ALOX15B STEAP4 ACP5 FGFBP1 TMEM171 SLC17A9 SPAG4 KPNA7 GPR87 UNC93B1 RAPGEFL1 KRT6A ANGPTL4 USP18 RTN4RL1 IRAK2 MOCOS SUSD3 NECTIN4 SAA1 VMP1 HLA-B SERPINB5 ST14 CALML5 GJB4 TMBIM1 SCNN1A NOMO2 TINAGL1 CLDN7 CEACAM6 RIGI GCNT1 ETV7 HCAR2 IFIT2 PLEKHA4 PMAIP1 PCDH1 PDZK1IP1 LGALS9 B3GNT7 LY6E CD40 STAT1 TMEM154 TXNIP SEMA3B PTK6 SMURF1 MMP9 LOXL4 CTSF HERC5 SCNN1G
Column: elife-57761-supp6.xlsx-Supplementary_file_6-Unnamed_2

Genes (39): NUDT15 PSAT1 CACNG4 STC2 PDGFC DLX1 FBN2 POLD2 MRPL48 DTWD2 GLT8D2 LRIG1 MAP1B PSPH TRIM58 LANCL2 NUAK1 ATP5PB NECTIN3 ARHGAP42 CERK TSEN15 TOP2B FSTL1 ALDH1L2 ADAMTS12 DPYSL3 OLR1 ATL3 MPP1 B3GALNT1 ANKRD1 CRIM1 PHGDH MFAP5 EVA1A CACHD1 PBK BASP1
Column: elife-57761-supp6.xlsx-Supplementary_file_6-Unnamed_3

Genes (63): SPTLC3 CFH HSPB3 COL3A1 CYBRD1 FABP4 COL1A1 COL16A1 WNT5A SCARF2 NUPR1 ABCA13 SOX2 BBOX1 IGFBP5 GPNMB MMP1 AKR1C2 PLXND1 JDP2 C1orf21 GJA1 BCL11A HMGN5 COL1A2 SCARA3 RDX SESN3 GOLGA8N GPC4 WNT6 SUMF2 SH3RF2 MLLT3 TPM1 COX7B SLC2A3 MMP2 SLC1A4 EDIL3 PLA2R1 ZSCAN31 PLGRKT HS3ST3B1 SLITRK6 ADGRL2 ZNF711 RGCC SNCA HEY1 ADM2 MAFB NDUFA1 G6PD NREP EPB41L4A SMARCA1 AKR1C3 NDUFB6 SYT7 SH3BGRL ANXA6 BMF
Column: elife-57761-supp6.xlsx-Supplementary_file_6-Unnamed_4; elife-57761-supp6.xlsx-Supplementary_file_6-Unnamed_5

Paper: PMC7591259 (part 3 of 3)
